Paper: PMC11977015
Source: Rummagene, which extracts columns of genes from supplementary tables. Genes are given as human symbols even where the study used another organism, and not in the table's order.

Column: 41392_2025_2201_MOESM1_ESM.docx-0-Genes
Genes (16): ACSL4, ACTA2, BMP2, CASP1, CNN1, IL18, MMP11, MMP2, MMP9, NCF2, NCF4, NLRP3, POR, RUNX2, SOX9, TAGLN

Column: 41392_2025_2201_MOESM1_ESM.docx-3-SMC
Genes (22): ACSL4, ACTA2, AIM2, BMP2, CASP1, CNN1, COL1A1, IL18, IRF6, MMP2, MMP9, MYH11, MYLK, NCF2, NCF4, NLRP3, POR, ROS1, RUNX2, SOX9, TAGLN, TG
